Gene lists read by software from the paper's tables and supplementary files (Rummagene). Names were converted to human gene symbols, whatever the organism studied; row order is not kept.

Genes (512): AANAT, ABCA12, ABCB4, ABLIM2, ACADL, ACSS3, ACTL8, ACTN2, ADAM8, ADAMTS10, ADAMTS6, ADAMTS8, ADGRG6, ADM2, ADRB1, AEBP1, AHNAK2, AKAP14, AKR1C1, AKR1C3, ALDH1A2, ALOX5, ALPK3, AMBN, AMPD3, AMZ1, ANGPTL2, ANKUB1, ANO9, ANXA1, AP3B2, APOE, ARGFX, ARHGAP22, ARHGAP23, ARHGAP29, ARHGAP4, ARHGEF28, ARID3C, ARL11, ARSI, ART3, ARTN, ASCL1, ASIC2, ASTN1, ATF3, ATP8B1, ATXN1, B3GAT1, B4GALNT2, BACH2, BARX2, BDNF, BEAN1, BEX2, BMP2, BOK, BOLL, BTBD17, C14orf39, C1QTNF2, C1QTNF6, C2CD4A, C3, C3orf49, C5AR1, CA8, CABP1, CABYR, CACNA1H, CALB1, CALHM2, CALR3, CASP10, CAVIN2, CCBE1, CCDC33, CCR6, CD177, CD38, CD4, CD44, CD8B, CDH13, CDH15, CDK14, CELF4, CFAP251, CFAP300, CFAP47, CFAP95, CHAC1, CHD5, CHFR, CHL1, CHMP4C, CHST13, CHST2, CILP2, CLDN11, CLDN7, CLDN9, CLEC18B, CLEC2L, CLIC2, CLIC3, CMKLR2, CNGA3, CNN1, CNPY1, CNRIP1, CNTNAP5, COL11A1, COL1A2, COL3A1, COL5A1, COL5A2, COL7A1, COLEC11, COLEC12, CPED1, CPLX3, CREB5, CRIP3, CRIPTO, CRYAA, CRYGD, CTSO, CX3CL1, CXCL14, CYB5R2, DCAF12L2, DDIT4, DEF6, DEPP1, DHRS2, DLG2, DMRT1, DOC2B, DOK5, DPP4, DPYD, DRC11, DUSP8, EBF4, ECHDC2, ECM2, EDN2, EDNRA, EGFR, EHF, ELAPOR2, EMILIN2, EMX2, ENOX1, ENPP2, ENTPD2, EOMES, EPHA7, EPHB1, EPHX2, ERBB2, ESPNL, ESR1, ETNPPL, ETS1, ETV7, EYS, FAM110C, FAM47C, FBXO17, FCGBP, FCGRT, FEZF2, FGF12, FGF17, FHIT, FLVCR2, FOLH1, FOS, FOXD4L1, FOXF1, FOXJ1, FRZB, FSCN2, FSTL4, FUT9, FZD8, GABRB1, GABRB2, GABRQ, GADL1, GALNT6, GARIN1B, GARIN5A, GATA5, GBX2, GFRA1, GJB6, GLIS3, GLMP, GPR143, GPR22, GPR35, GPR37, GPRC5A, GPRIN2, GSTA1, GXYLT2, H1-2, H4C8, HAND2, HDX, HECW2, HELT, HES2, HEY2, HFE, HGFAC, HHIP, HKDC1, HLA-DQB1, HLA-F, HMSD, HOGA1, HOXB7, HOXC11, HOXD11, HRK, HS3ST3B1, HS3ST6, HSD17B3, HSPB7, HTR1B, HTRA3, IFITM2, IGFBP5, IL15RA, IL20RA, IL21R, IL3RA, IRX4, IRX6, ISLR2, ITGB8, ITIH3, ITIH4, KCNC3, KCNE3, KCNH5, KCNIP1, KCNJ2, KCNK9, KCTD11, KDR, KIAA1210, KIF5A, KL, KLF4, KLHL1, KLHL35, KLRG2, LAMA2, LAMB3, LAMP5, LAPTM5, LCN12, LEFTY1, LMO1, LRFN5, LRP2, LRRTM1, LSAMP, MAB21L3, MACROD2, MAML2, MAPK10, MEOX1, MGARP, MLC1, MLIP, MST1R, MUC20, MYBPC1, MYBPC2, MYBPHL, MYO15B, NCKAP5, NCMAP, NDP, NEGR1, NEU4, NFAM1, NIBAN1, NKAIN3, NKG7, NKX2-5, NLRC5, NLRP2, NME5, NOL4, NPR3, NPSR1, NR2E3, NR4A3, NR5A1, NRP2, NRXN3, NUPR1, NWD1, NYX, OAS2, OLFM1, OLFML2B, OLIG1, OVOL2, P2RY1, P3H2, PAK6, PAX7, PCDH8, PCDHB12, PCDHGA9, PCK2, PCSK1N, PCSK9, PDCD1LG2, PDE11A, PDE6B, PDK4, PDZRN3, PFKFB2, PGAM2, PGR, PHOX2B, PIK3AP1, PITX3, PLA1A, PLA2R1, PLAAT5, PLCD1, PLCE1, PLEKHD1, PLIN4, PLVAP, PLXNB3, PMEL, POF1B, POMC, PPP1R1C, PPP1R3B, PPP1R3C, PPP1R3F, PPP1R3G, PRKCQ, PRKG1, PRKN, PRODH, PROM1, PRPH, PRR15, PRR18, PRR29, PRRX1, PRRX2, PRSS33, PRSS8, PSD4, PSMB9, PTPRN2, PTPRZ1, PWWP3B, PYGM, RAB27B, RAB39B, RALYL, RAPGEF3, RASAL3, RASGEF1A, RBP1, RGS14, RHOD, RNF224, RPE65, RPH3A, RTL8B, RTL9, RUNX2, S1PR3, SALL4, SARDH, SATL1, SBSN, SCARF1, SCGB3A2, SCN2A, SCN4B, SCN7A, SCN9A, SDSL, SERPINA1, SERPINB9, SERPINE3, SERPING1, SETBP1, SGCG, SH2D1A, SH3GL3, SIX2, SLC10A2, SLC12A1, SLC16A12, SLC16A14, SLC16A3, SLC19A3, SLC25A48, SLC26A9, SLC2A3, SLC2A5, SLC34A3, SLC4A1, SLC6A13, SLC7A8, SLC8A2, SLC9A6, SLCO1A2, SMIM43, SNCAIP, SORCS2, SP100, SP8, SPARC, SPARCL1, SPATA6L, SPHK1, SPINK1, SPON1, SRPX2, SSC5D, SSTR2, ST6GALNAC3, ST8SIA4, ST8SIA6, STK31, STRA6, SYCE3, SYK, SYT1, SYT6, TAF7L, TAFA5, TAL1, TBC1D10C, TBX18, TCEAL2, TCEAL5, TCF24, TCP11, TENM2, TES, TEX13B, TEX19, TFAP2D, TGFBR3L, THY1, TLR2, TLX3, TMEM200B, TMEM25, TMIE, TMT1A, TNFSF10, TRAT1, TRIM17, TRIML2, TRMT9B, TRO, TRPM6, TSPAN6, TTC39B, TTLL2, TUNAR, UGT1A6, UNC13C, VAMP8, VCAM1, VIT, VSTM2L, WDR72, ZFP92, ZMAT4, ZNF141, ZNF208, ZNF214, ZNF35, ZNF404, ZNF418, ZNF43, ZNF469, ZNF471, ZNF578, ZNF582, ZNF600, ZNF606, ZNF667, ZNF676, ZNF729, ZNF793, ZNF90, ZSCAN18, ZYG11A
Column: biolopen-12-059778-TableS4.xlsx-Table_S4-Table_S4_DEGs_from_Experiment_1_using_STAR_pipeline
Caption: Click here for additional data file

Genes (49): ACTB, ATP6AP1, ATP6AP2, ATP6V0A1, ATP6V0A2, ATP6V0A4, ATP6V0B, ATP6V0C, ATP6V0D1, ATP6V0D2, ATP6V0E1, ATP6V0E2, ATP6V1A, ATP6V1B1, ATP6V1B2, ATP6V1C1, ATP6V1C2, ATP6V1D, ATP6V1E1, ATP6V1E2, ATP6V1F, ATP6V1G1, ATP6V1G2, ATP6V1G3, ATP6V1H, CTSA, CTSB, CTSC, CTSD, CTSF, CTSK, CTSL, CTSS, CTSZ, GAPDH, HPRT1, LAMP1, LAMP2, M6PR, MITF, NPC1, NPC2, POLR2A, RILP, RPL27, SLC9A6, TFE3, TFEB, TUBB
Column: biolopen-12-059778-TableS5.xlsx-Table_S5-Table_S5_Nanostring_gene_list
Caption: Click here for additional data file

Genes (44): ATP6AP1, ATP6AP2, ATP6V0A1, ATP6V0A2, ATP6V0A4, ATP6V0B, ATP6V0C, ATP6V0D1, ATP6V0D2, ATP6V0E1, ATP6V0E2, ATP6V1A, ATP6V1B1, ATP6V1B2, ATP6V1C1, ATP6V1C2, ATP6V1D, ATP6V1E1, ATP6V1E2, ATP6V1F, ATP6V1G1, ATP6V1G2, ATP6V1G3, ATP6V1H, CTSA, CTSB, CTSC, CTSD, CTSF, CTSK, CTSL, CTSS, CTSZ, LAMP1, LAMP2, M6PR, MITF, NPC1, NPC2, RAB7A, RILP, SLC9A6, TFE3, TFEB
Column: biolopen-12-059778-TableS5.xlsx-Table_S5-Unnamed_2
Caption: Click here for additional data file

Genes (976): A1CF, A4GALT, ABCA1, ABCC2, ABCG1, ABLIM2, ACADL, ACKR3, ACTL8, ACTN2, ACVRL1, ADAM12, ADAM8, ADAMTS10, ADAMTS5, ADAMTS8, ADAMTSL2, ADAMTSL3, ADCY1, ADCYAP1, ADCYAP1R1, ADGRB1, ADGRE2, ADGRG4, ADGRG6, ADGRL3, AEBP1, AFF3, AGR2, AIRE, AKNAD1, AKR1C3, AKR1E2, ALAS2, ALDH1A1, ALDH1A2, ALDH3A1, ALOX15B, ALPP, ALX4, AMPD3, AMZ1, ANGPTL2, ANK1, ANKDD1B, ANKK1, ANKRD24, ANO3, ANO9, ANXA1, AP3B2, APCDD1, APLF, APLN, APOE, APOF, APOL4, ARC, AREG, ARHGAP22, ARHGAP23, ARHGAP29, ARHGAP36, ARHGAP42, ARHGEF15, ARHGEF28, ARHGEF5, ARHGEF6, ARID5B, ARL11, ARL15, ARSI, ARSL, ART3, ARTN, ARX, ASB4, ASCL1, ASIC2, ASTN1, ASTN2, ASXL3, ATAD3C, ATCAY, ATP8A2, ATP8B1, ATP8B3, ATP8B4, ATXN1, AVPR1A, B3GALT1, B3GAT1, B3GNT3, B4GALNT2, BACH2, BCL2L14, BDNF, BEGAIN, BEND5, BEX2, BHLHE41, BLACAT1, BMP2, BMP3, BMP6, BMP7, BNC1, BOK, BOLL, BRINP3, BRS3, BTBD17, BTLA, BTN3A3, BTNL9, C10orf105, C10orf67, C14orf39, C19orf81, C1QTNF6, C2CD4A, C2CD4B, C3orf22, C3orf80, C5, C5AR1, CA12, CA8, CACNA1A, CACNA1H, CADM1, CALB1, CALB2, CALCR, CALHM1, CALHM2, CALHM5, CAMK2B, CAPN6, CARD16, CASP10, CASS4, CAV1, CBFA2T3, CCBE1, CCDC141, CCDC146, CCDC85A, CCL18, CCR7, CD177, CD1D, CD24, CD38, CD44, CD48, CDH13, CDH15, CDH22, CDH23, CDK14, CDK5R2, CEACAM1, CELF4, CELF5, CEP15, CFAP300, CFAP58, CFAP92, CFAP95, CFHR3, CGB1, CGB7, CHAD, CHI3L2, CHIA, CHL1, CHMP4C, CHRM3, CHRNA6, CHST1, CHST2, CIMAP3, CLDN11, CLDN19, CLDN23, CLDN9, CLDND2, CLEC12B, CLEC18B, CLMP, CLSTN2, CMKLR2, CNKSR2, CNN1, CNRIP1, CNTN1, CNTN3, CNTNAP5, COL11A1, COL14A1, COL1A2, COL4A2, COL4A6, COL5A1, COL5A2, COLEC11, COLEC12, CPSF4L, CR1, CRIP3, CRIPTO, CSMD1, CTCFL, CUX2, CX3CL1, CXCL14, CXXC4, CYP2W1, CYP46A1, CYP4F22, CYRIA, CYSLTR1, DAB2, DAZL, DBX2, DCAF12L2, DCAF4L1, DCX, DDIT4, DEPP1, DHRS2, DIO2, DIRAS3, DLEC1, DLEU7, DLG2, DLK1, DLL1, DMRT1, DMRT2, DNAI7, DNAJC6, DNMT3L, DOC2B, DOCK2, DPYS, DRC11, DRD3, DSC1, DSEL, DTX1, DUSP10, DUSP6, DUSP8, EBF2, EDN2, EDNRA, EEIG2, EFCC1, EFS, EGF, EGFR, EGLN3, EHF, ELAPOR2, ELFN2, EMILIN2, EMP1, EMX2, ENO2, ENOX1, ENPP2, EOMES, EPCAM, EPHA3, EPHA4, EPHA8, EPHB1, EPHX2, ERAS, ERBB2, ERN2, ESR1, ESRRB, ESX1, ETNPPL, ETV5, ETV7, EVX1, EXOC3L2, EYA1, EYA2, F3, F8, FA2H, FAAH2, FABP3, FAM110C, FAM124B, FAM135B, FAM13C, FAM162B, FAM167A, FAM181B, FBN3, FBXO17, FCGRT, FEZF1, FGF12, FGF4, FGF7, FGF9, FHIT, FLG, FLI1, FLVCR2, FMN1, FOLH1, FOLR3, FOS, FOSB, FOSL2, FOXA2, FOXB1, FOXE3, FOXF1, FOXH1, FOXJ1, FOXN4, FOXP2, FRMD4B, FRMD6, FRMPD3, FRY, FST, FSTL4, FUT9, FXYD4, FZD8, GABRB1, GABRB2, GABRB3, GABRD, GABRQ, GAL, GALNT5, GALNTL6, GARIN1B, GASK1A, GATA5, GBX2, GCGR, GCNT4, GEM, GFRA1, GGT5, GHR, GIMAP6, GJA1, GJA5, GJB6, GLDN, GLIS3, GLMP, GLYATL2, GPC5, GPR149, GPR37, GPR85, GPRC5A, GPRIN2, GRAMD1B, GRAMD1C, GRAP2, GRIA2, GRIA3, GRID1, GRIN1, GRIN3A, GRIP1, GRIP2, GRM3, GSAP, GSTA3, GSTM2, GSTP1, GSX1, GUCA1A, GUCY1A1, GUCY1A2, GXYLT2, HAND1, HAND2, HAPLN2, HCK, HECW1, HECW2, HELT, HES5, HEY2, HFE, HKDC1, HLA-B, HLA-DQB1, HLA-F, HMSD, HMX1, HOPX, HOXB5, HOXB6, HOXB7, HOXC11, HOXD11, HOXD13, HPGD, HPSE, HPX, HRH2, HRH3, HS3ST3B1, HSD17B14, HSPB7, HTR1B, HTRA1, HTRA3, IAH1, IBSP, ICA1, ICAM2, ICOSLG, IDO1, IFI16, IFI35, IFI44, IFITM2, IFITM3, IGF1, IGFBP5, IGFBP7, IGSF1, IKZF2, IL11, IL15RA, IL17REL, IL20RA, IL22RA1, IL2RG, IL34, IMPG2, INHBA, INSM1, INSYN2A, IRF8, IRX4, IRX6, ISLR2, ITGAL, ITGAM, ITGB8, ITLN2, ITPR2, JAKMIP3, JCAD, JPH3, KCNA1, KCNA2, KCNAB2, KCNB1, KCNC1, KCNC3, KCND3, KCNF1, KCNG1, KCNH1, KCNH5, KCNJ12, KCNJ2, KCNK1, KCNK12, KCNK15, KCNN2, KCNN3, KCNT2, KCTD11, KCTD8, KDR, KHDRBS2, KIAA1210, KIF5A, KIT, KL, KLF14, KLF4, KLHL41, KLRB1, KLRG2, KRT15, KRT17, KRT222, LAMA2, LAMA4, LARGE2, LDLRAD4, LEFTY1, LEPR, LGI1, LHFPL4, LHX5, LIMK2, LMO1, LMO3, LOX, LPAR4, LRFN5, LRG1, LRP2, LRRC17, LRRC4B, LRRC66, LRRC7, LRRN2, LSAMP, LTBP1, LTBR, LUZP2, LY96, MAGEC1, MAGEH1, MAP1LC3C, MAP2, MAPK10, MAPK15, MATK, MC5R, MEGF10, MEST, MET, MFAP2, MFAP5, MGARP, MGAT5B, MGMT, MKRN3, MLC1, MME, MMRN1, MOBP, MPPED1, MS4A2, MS4A6E, MTCL3, MTMR11, MTUS2, MUC4, MVP, MX1, MXRA8, MYBPC1, MYO5C, MYOM3, MYRFL, NALF1, NALF2, NAV2, NAV3, NCF2, NCKAP5, NCMAP, NDP, NECAB2, NEFL, NEFM, NEGR1, NEK3, NEURL3, NEUROG2, NEXMIF, NFAM1, NFASC, NGEF, NHSL2, NID2, NKX1-2, NKX2-5, NLGN4X, NLRC5, NLRP12, NLRP2, NLRP7, NPHS1, NPR3, NPSR1, NQO1, NR2E3, NR5A1, NRG2, NRP2, NRXN2, NRXN3, NSG1, NTN3, NTRK1, NUPR1, NXPH1, OAS2, OCLN, OLFM1, OLFM3, OLFML2B, OLFML3, OLIG1, OLR1, ONECUT1, OR2T33, OVOL2, P2RY1, PAK5, PAK6, PAPPA, PAX2, PAX5, PCDH8, PCDHB12, PCDHB2, PCDHB3, PCDHGA7, PCSK1N, PCSK9, PDE11A, PDE3A, PDE4D, PDK4, PDLIM3, PDZD4, PDZD9, PFKFB2, PGBD5, PGCKA1, PHACTR1, PHACTR3, PHF24, PHLDA1, PHOSPHO1, PHOX2B, PID1, PIK3AP1, PIK3IP1, PILRA, PKHD1, PKP2, PLA2G3, PLA2R1, PLAAT4, PLAAT5, PLAC9, PLCD1, PLCE1, PLCH2, PLCXD3, PLD5, PLEKHD1, PLIN4, PLIN5, PLVAP, PMEL, PNLIP, POF1B, POMC, PPARGC1A, PPP1R1C, PPP1R3B, PPP1R3C, PRDM16, PRICKLE2, PRKCQ, PRKN, PRMT8, PROB1, PROCR, PRODH, PROM1, PROS1, PRPH, PRR15, PRRX1, PRSS33, PRSS8, PRTG, PSMB8, PSMB9, PTCHD1, PTGER2, PTGER4, PTPN3, PTPN6, PTPRN2, PTPRO, PTPRR, PXDN, PYGB, PYGM, QRFPR, RAB15, RAB27B, RAB36, RAB39B, RAD21L1, RAET1L, RANBP17, RAPGEF3, RASAL3, RASD2, RASGEF1A, RASGRF2, RASGRP4, RASL12, RASSF10, RAX, RBFOX3, RBMS3, RBP2, RCOR2, RENBP, RGL3, RGS14, RHBDL2, RHBDL3, RHOD, RIMS1, RIMS2, RIMS4, RIPK4, RNF43, RNLS, RP1, RPP25, RRAD, RSPO3, RTL5, RTL8B, RTL9, RUBCNL, RUNX2, RYR2, S100A13, S100A16, S100A4, S100A6, S1PR3, SALL4, SAMD12, SAMD9, SARDH, SCARA3, SCARA5, SCGB2A1, SCGB3A2, SCML4, SCN2A, SCN2B, SCN4B, SDK2, SDSL, SELENBP1, SELENOP, SEMA3A, SEMA3C, SEMA4A, SEMA6B, SERPINA1, SERPINB12, SERPINB9, SERPINF1, SERPING1, SERPINI1, SERTAD4, SETBP1, SGCG, SGK1, SH3GL2, SH3GL3, SH3RF2, SHISA8, SHROOM3, SIDT1, SIGLEC10, SIM2, SIX2, SLC10A2, SLC12A1, SLC13A3, SLC16A12, SLC16A14, SLC16A2, SLC17A5, SLC19A3, SLC1A1, SLC1A6, SLC22A31, SLC24A4, SLC25A48, SLC35F3, SLC44A4, SLC44A5, SLC4A4, SLC4A8, SLC5A12, SLC7A10, SLC8A1, SLC8A2, SLC9A6, SLCO1A2, SLCO1B3, SLCO2A1, SLCO4C1, SLIT1, SLIT3, SLITRK1, SLITRK3, SMIM43, SNAP25, SNCAIP, SNCG, SNX19, SOHLH1, SORCS2, SOSTDC1, SOX3, SOX6, SP100, SP140L, SP8, SPARC, SPARCL1, SPATA12, SPATA18, SPATA6L, SPHK1, SPINK1, SPINK5, SPOCK2, SPP1, SPTB, SSC5D, SSX1, ST6GAL1, ST8SIA4, ST8SIA5, ST8SIA6, STAC, STARD13, STC1, STING1, STK31, STRA6, STS, STXBP2, SVEP1, SYK, SYP, SYT2, SYT3, SYT6, SYT9, TAF7L, TAFA5, TAL1, TAPBPL, TBC1D23, TBX10, TCEAL2, TCEAL5, TCF24, TCHH, TCP11, TDO2, TDRD15, TDRD5, TENM1, TEX101, TEX13B, TEX19, TFAP2D, TGFA, THBD, THBS2, THRB, THY1, TIAM1, TLE1, TLR1, TLX3, TM4SF1, TMEM130, TMEM132E, TMEM139, TMEM25, TMEM255A, TMEM8B, TMEM92, TMT1A, TMTC1, TNFSF10, TNNI3, TNNT1, TP63, TPRG1, TRABD2B, TRANK1, TRDN, TRHDE, TRIM16, TRIM17, TRIM29, TRIM54, TRMT9B, TRO, TRPC3, TRPM6, TTLL2, TTN, TULP2, TUNAR, TWIST2, UGT1A6, UGT8, UNC13A, UNC13C, UNC5C, UNCX, VAMP8, VAV3, VCAM1, VEPH1, VGLL2, VIM, VIT, VN1R1, VRTN, VSNL1, VSTM2B, VSTM2L, VWA1, VWF, WAS, WDR72, WIF1, WNT16, WNT5A, WNT6, WNT7B, WWC3, XKR4, ZIC3, ZIK1, ZMAT1, ZNF208, ZNF214, ZNF264, ZNF385A, ZNF404, ZNF423, ZNF43, ZNF469, ZNF471, ZNF541, ZNF544, ZNF585B, ZNF676, ZNF704, ZNF729, ZNF793, ZNF804A, ZSCAN18, ZYG11A
Column: biolopen-12-059778-TableS7.xlsx-Table_S7-Table_S7_DEGs_from_Replication_Experiment_using_STAR_pipeline
Caption: Click here for additional data file

Genes (342): A2M, ABTB3, ACADL, ACKR3, ACTN2, ADAMTS12, ADAMTSL3, ADCY1, ADCY10, ADCYAP1, ADGRG2, AEBP1, ALB, ALDH1A2, ALPG, AMBN, AMZ1, ANGPTL2, ANKK1, ANKRD1, ANKRD20A1, ANKRD30B, ANXA1, APCDD1, AQP4, ARHGAP23, ARHGAP24, ARHGAP4, ARHGAP6, ARHGEF15, ARHGEF28, ARK2C, ASCL1, ATP8B4, AVPR1A, B3GALT2, BDNF, BMP3, BMP6, BOK, C2CD4B, C3orf70, CADPS, CALCR, CARD16, CCDC177, CCDC85A, CDCP1, CDH13, CDH3, CEACAM1, CGB2, CGB8, CH25H, CHODL, CHRM3, CLDN1, CLDN11, CLDN23, CLSTN2, CNTN1, CNTN6, CNTNAP2, COL14A1, COL17A1, COL19A1, COLEC12, CPAMD8, CRB2, CRLF1, CRYAA, CXCL14, CXCR4, CYSLTR1, DCAF4L1, DCX, DDIT4, DIO2, DIRAS3, DLEC1, DLL1, DMRTA1, DOC2B, DPYSL3, DRC11, DTNA, EBF1, EBF2, ECEL1, ECM2, EDNRA, EGFR, EMILIN2, EMP1, EMX1, EOMES, EPHA10, EPHB1, ERBB2, ESRRB, ETS1, EYA2, F3, FAM162B, FAT3, FBXO27, FBXW10B, FCGRT, FEZF1, FGF5, FLRT2, FMN1, FOS, FOSL2, FOXA2, FOXO3B, FRMD4B, FRY, GABRA5, GAL, GALNT5, GCGR, GCNT4, GJA1, GLB1L3, GLMP, GLYATL2, GNG11, GPRC5A, GRAMD1C, GRIA3, GSAP, GSTM2, GSX1, GTF2H2, GUCA1A, HAND2, HBA2, HECW2, HELT, HOOK1, HOXC11, HOXC4, HOXC9, HPD, HSD17B14, HTR1B, HTR7, ICOSLG, IFI16, IKBKE, IKZF2, IL1RAPL1, IL22RA1, IRAG2, IRAK3, ISY1-RAB43, ITGB8, ITLN2, KCNF1, KCNH5, KCNH8, KCNJ2, KCNMB2, KCNN2, KCNS1, KCNT2, KCP, KIAA1549L, KIFAP3, KLF4, KLHL14, KLHL41, KRT15, KRT8, LGALS12, LINGO2, LMX1A, LPAR4, LRP2, LRRIQ1, LRRTM1, LTBR, LY96, MAF, MALRD1, MAMDC2, MAPK15, MEIOSIN, MEST, MGARP, MICAL2, MKX, MLF1, MMRN1, MPZL2, MUC4, MXRA8, MYBPC1, MYH14, MYO3B, MYOM1, MYZAP, NDST4, NEB, NEK3, NLRP12, NLRP2, NOL4, NOTUM, NPAS4, NPBWR1, NPR3, NPW, NPY1R, NRXN3, NTN3, NTN4, NUPR1, OLFML3, PACRG, PAK5, PCDHB2, PCDHGB6, PCSK9, PCYT1B, PDE1B, PDE6B, PDGFRB, PDLIM3, PGCKA1, PGM5, PHYHD1, PI15, PID1, PLA2G3, PLCD1, PLCL1, PLPP4, PLPPR4, POU6F2, PPP1R1C, PPP1R3C, PPP2R2B, PREX2, PRKG2, PRKN, PRR15, PRRX1, PTCHD1, PTPN6, PTPRO, PTPRR, PTX3, PXDN, RAB27B, RAET1L, RAPGEF3, RASGEF1B, RASGRF2, RAX, RBM20, RCOR2, RENBP, RGS7, RHOB, RIMS1, RIMS2, RIPK4, ROR1, RP1, RPP25, RSPO3, RTL8B, RUNX2, RYR2, S100A14, SAMD11, SAMD5, SAMD9, SCARA3, SDK1, SEMA3C, SERTAD4, SERTM1, SH3GL2, SH3GL3, SHISAL1, SIDT1, SLC12A3, SLC12A8, SLC16A12, SLC19A3, SLC25A48, SLC2A3, SLC4A4, SLC8A1, SMIM43, SNAI2, SNAP25, SOX1, SPATA6, SPHK1, SPOCK2, SPTB, ST18, STAP2, SULF2, SYT11, TAPBPL, TCEAL5, TCEAL8, TCEAL9, TENM1, TFAP2D, TFPI2, TGFA, THBS1, TLX3, TMEM108, TMEM200A, TMEM47, TMTC1, TP63, TPTEP2-CSNK1E, TRANK1, TRIM17, TRIM34, TRPC3, TRPV3, TSPAN7, TWIST2, UGT3A2, UNC5C, UNC79, VCAM1, VEPH1, VWC2, WNT5A, XKR4, ZNF704, ZNF878
Column: biolopen-12-059778-TableS6.xlsx-Table_S6-Table_S6_DEGs_from_Replication_Experiment_using_HISAT2_pipeline
Caption: Click here for additional data file

Genes (1132): A1CF, A4GALT, AANAT, ABCA12, ABCB4, ABCC2, ABCG1, ABI3, ABLIM2, ACADL, ACKR3, ACSM1, ACTL8, ACTN2, ACVRL1, ADAM12, ADAM21, ADAM33, ADAM8, ADAMTS10, ADAMTS20, ADAMTS5, ADAMTS6, ADAMTS8, ADAMTSL2, ADAMTSL3, ADCY1, ADCYAP1, ADCYAP1R1, ADGRB1, ADGRE2, ADGRG3, ADGRG4, ADGRG6, ADGRL3, ADRA1B, AEBP1, AFF3, AGMO, AGR2, AHNAK2, AHR, AHSG, AIRE, AKNAD1, AKR1C1, AKR1C2, AKR1C3, AKR1E2, ALAS2, ALDH1A1, ALDH1A2, ALDH3A1, ALOX15B, ALX4, AMBN, AMDHD1, AMPD3, AMZ1, ANGPTL2, ANK1, ANKDD1B, ANKFN1, ANKK1, ANKRD24, ANO3, ANO9, ANXA1, AP3B2, APCDD1, APLF, APLN, APOBEC3H, APOE, APOF, APOL4, AQP5, ARC, AREG, ARHGAP22, ARHGAP23, ARHGAP29, ARHGAP36, ARHGEF15, ARHGEF28, ARHGEF35, ARHGEF5, ARHGEF6, ARID3C, ARID5B, ARL11, ARL15, ARSI, ARSL, ART3, ARTN, ARX, ASB4, ASB5, ASCL1, ASIC2, ASIC5, ASTN1, ASTN2, ASXL3, ATAD3C, ATCAY, ATF3, ATP8A2, ATP8B1, ATP8B4, ATXN1, AVPR1A, AXL, AZU1, B3GALT1, B3GAT1, B3GNT3, B4GALNT2, BACE2, BACH2, BARX2, BBOX1, BCL2L14, BDNF, BEAN1, BEGAIN, BEND5, BEX2, BHLHE41, BLACAT1, BLK, BMP2, BMP3, BMP7, BNC1, BOK, BOLL, BRINP3, BRS3, BTBD17, BTN3A3, BTNL9, C10orf67, C14orf39, C19orf81, C1QTNF6, C1QTNF8, C1orf54, C20orf202, C2CD4A, C2CD4B, C3orf22, C3orf80, C5AR1, CA12, CA7, CA8, CABP1, CACNA1B, CACNA1F, CACNA1H, CACNG8, CADM1, CALB1, CALCR, CALCRL, CALHM1, CALHM2, CARD16, CARD6, CASP10, CASS4, CAVIN2, CBFA2T3, CCBE1, CCDC141, CCDC146, CCDC158, CCDC170, CCDC27, CCDC33, CCDC85A, CCIN, CD177, CD38, CD44, CD48, CD8B, CDC42EP5, CDH12, CDH13, CDH15, CDH22, CDH7, CDK14, CELF4, CELF5, CEP15, CFAP300, CFAP47, CFAP92, CFAP95, CFHR3, CGB1, CGB2, CGB7, CGREF1, CHAC1, CHFR, CHI3L2, CHL1, CHMP4C, CHN2, CHRM3, CHRNA4, CHRNA6, CHST1, CHST2, CILP2, CIMAP3, CLDN11, CLDN19, CLDN23, CLDN9, CLEC12B, CLEC18B, CLEC18C, CLEC2A, CLEC2L, CLEC7A, CLMP, CLSTN2, CMKLR2, CNKSR2, CNN1, CNR1, CNRIP1, CNTN1, CNTN3, CNTN6, CNTNAP5, COL11A1, COL14A1, COL1A2, COL3A1, COL4A2, COL4A6, COL5A1, COL5A2, COLEC11, COLEC12, CPED1, CPLX2, CPLX3, CPPED1, CR1, CRIP3, CRIPTO, CSF1R, CSMD1, CSTA, CTCFL, CUBN, CUX2, CX3CL1, CXCL11, CXCL14, CXXC4, CYP46A1, CYP4X1, CYS1, CYYR1, DAB2, DACT2, DAZL, DBX2, DCAF12L2, DCAF4L1, DCX, DDIT4, DEF6, DEFB134, DEPP1, DHRS2, DIO2, DIRAS2, DIRAS3, DLEC1, DLEU7, DLG2, DLK1, DLL1, DMRT1, DMRT2, DNAI1, DNAI7, DNAJC6, DNMT3L, DOC2B, DOK5, DPYD, DPYS, DRC11, DRD3, DSC1, DSEL, DTX1, DUSP10, DUSP6, DUSP8, EBF2, ECHDC2, ECM2, EDN2, EDNRA, EFCC1, EFS, EGFLAM, EGFR, EHF, ELAPOR2, ELFN2, ELN, EMILIN2, EMP1, EMX2, ENOX1, ENPP2, EOMES, EPCAM, EPHA3, EPHA7, EPHA8, EPHB1, EPHX2, ERAS, ERBB2, ESPNL, ESR1, ESRRB, ESX1, ETNPPL, ETS1, ETV7, EVX1, EXOC3L2, EYA1, EYA2, EYA4, EYS, F3, FA2H, FAAH2, FABP3, FAM110C, FAM124B, FAM135B, FAM162B, FAM167A, FAM181B, FBXO17, FBXO27, FCGBP, FCGR1A, FCGRT, FEV, FEZF1, FEZF2, FGF12, FGF4, FGF7, FGF9, FHIT, FIBCD1, FLG, FLI1, FLVCR2, FMN1, FOLH1, FOLR3, FOS, FOSL2, FOXA2, FOXB1, FOXD4L4, FOXE3, FOXF1, FOXJ1, FOXP2, FRG2, FRMD4B, FRY, FRZB, FST, FSTL4, FSTL5, FUT9, FXYD4, FZD8, GABRB1, GABRB2, GABRD, GABRQ, GAD1, GAL, GALNT5, GALNT6, GALNT9, GALNTL6, GAP43, GARIN1B, GASK1A, GATA1, GATA5, GBX2, GCGR, GCNT4, GDA, GDF6, GFRA1, GGT5, GGTA1, GIMAP6, GJA1, GJA5, GJB3, GJB5, GJB6, GJB7, GLIS3, GLMP, GOLGA7B, GPR119, GPR20, GPR22, GPR37, GPR85, GPRC5A, GPRIN2, GRAMD1B, GRAMD1C, GRAP2, GRIA2, GRIA3, GRID1, GRIN1, GRIP1, GRIP2, GRM3, GSAP, GSTA3, GSTM2, GSTM3, GSX1, GTF2IRD2, GUCA1A, GUCY1A1, GUCY1A2, GXYLT2, HAND1, HAND2, HBA2, HCK, HDC, HDX, HECW1, HECW2, HELT, HES5, HEY2, HFE, HKDC1, HLA-B, HLA-DQB1, HLA-DRA, HLA-F, HMSD, HMX1, HOXB7, HOXC11, HOXC9, HOXD10, HOXD11, HOXD13, HPGD, HPSE, HRH2, HRH3, HS3ST3B1, HSD17B14, HSD17B3, HSPB7, HTR1B, HTR7, HTRA1, HTRA3, IAH1, ICAM2, ICOSLG, IDO1, IFI16, IFI35, IFI44, IFITM2, IFITM5, IGF1, IGFBP5, IGFBP7, IGSF1, IKZF2, IL11, IL15, IL15RA, IL17REL, IL1R1, IL20RA, IL21R, IL22RA1, IL2RG, IL34, IL3RA, INHBA, INHBE, INSRR, INSYN2A, IQCN, IRAK3, IRF8, IRX4, IRX6, ISLR2, ITGAL, ITGAM, ITGB8, ITLN2, JAKMIP3, KCNA1, KCNA2, KCNAB2, KCNB1, KCNC1, KCNC3, KCND2, KCND3, KCNH1, KCNH5, KCNH8, KCNIP1, KCNJ12, KCNJ2, KCNK1, KCNK12, KCNMB2, KCNN2, KCNN3, KCNS1, KCNT2, KCTD11, KCTD8, KDR, KHDRBS2, KIAA1210, KIF5A, KL, KLF14, KLF4, KLHL41, KLK4, KLRB1, KLRG2, KRT15, KRT17, KRT222, KRT7, KRTAP3-1, LAMA2, LAMP5, LAPTM5, LARGE2, LDLRAD4, LEFTY1, LEFTY2, LEPR, LGI1, LGR6, LHFPL4, LHX5, LINGO2, LMO1, LMO3, LMX1A, LOXL1, LRFN5, LRG1, LRP2, LRRC25, LRRC4B, LRRC66, LRRC7, LRRTM1, LRRTM4, LSAMP, LTBR, LTK, LUZP2, LY6H, LY96, MACROD2, MAGEC3, MAGEH1, MAP1LC3C, MAP2, MAPK10, MAPK15, MATK, MC5R, MCTP1, MEGF10, MEOX1, MEST, MET, MFAP2, MFAP5, MGARP, MGAT4C, MGAT5B, MGMT, MKRN3, MLC1, MLIP, MME, MOBP, MPDZ, MPPED1, MPZL2, MS4A2, MS4A3, MS4A6E, MSLN, MTCL3, MTMR11, MUC20, MUC4, MVP, MX1, MYBPC1, MYBPC2, MYL3, MYO1F, MYO5C, MYOM3, NALF1, NAT2, NAV2, NAV3, NCAM1, NCF2, NCKAP5, NCMAP, NDP, NDST3, NECAB2, NEFL, NEFM, NEGR1, NEK3, NEU4, NEURL3, NEUROG2, NEXMIF, NFAM1, NHSL2, NIBAN1, NID2, NKX2-5, NLGN4X, NLRC5, NLRP12, NLRP2, NLRP7, NODAL, NPHS1, NPR1, NPR3, NPSR1, NPTXR, NQO1, NR0B1, NR2E3, NR3C2, NR5A1, NRG1, NRP2, NRXN3, NSG1, NTN3, NTN4, NTRK1, NTRK2, NUPR1, NWD1, NXPH1, NYX, OAS2, OCLN, OLFM1, OLFM3, OLFML2B, OLFML3, OLIG1, OLIG3, ONECUT1, OTOP3, OVOL2, P2RY1, P2RY4, PAK5, PAK6, PALM2AKAP2, PAPPA, PATL2, PAX2, PAX5, PCDH10, PCDH7, PCDH8, PCDHA11, PCDHB12, PCDHB2, PCDHB3, PCDHGA7, PCDHGA9, PCSK1N, PCSK9, PDCD1LG2, PDE11A, PDE1B, PDE3A, PDE4D, PDK4, PDLIM3, PDZRN3, PFKFB2, PGBD5, PGCKA1, PGR, PHACTR3, PHF24, PHOSPHO1, PHOX2B, PID1, PIK3AP1, PKHD1, PKP2, PLA2G3, PLA2R1, PLAAT5, PLAC9, PLCD1, PLCE1, PLCH2, PLD5, PLEKHD1, PLIN4, PLIN5, PLPPR4, PLVAP, PMEL, POF1B, POM121L2, POMC, POSTN, PPARGC1A, PPP1R1C, PPP1R3B, PPP1R3C, PPP1R3F, PRAM1, PRDM16, PRICKLE2, PRKCQ, PRKG2, PRMT8, PROCR, PRODH, PROM1, PROS1, PRPH, PRR15, PRRX1, PRSS33, PRSS57, PRSS8, PSMB8, PSMB9, PSORS1C1, PTCHD1, PTGER2, PTPN3, PTPN6, PTPRM, PTPRN2, PTPRO, PTPRR, PWWP3B, PXDN, PYGB, PYGM, QRFPR, RAB15, RAB27B, RAB36, RAB39B, RAB3C, RAD51AP2, RAET1L, RALYL, RANBP17, RAPGEF3, RASAL3, RASGEF1A, RASGRP4, RASL12, RASSF10, RAX, RBMS3, RBP1, RBP2, RCOR2, REM1, RENBP, RFTN2, RGL3, RGS14, RHBDL2, RHOD, RHOXF1, RIMS2, RIMS4, RIPK4, RNF128, RNF43, RNLS, RP1, RPE65, RPH3A, RPP25, RRAD, RSPH1, RSPO3, RTL5, RTL8B, RTL9, RUBCNL, RUNX2, RYR2, S100A16, S100A6, S100P, S1PR3, SALL4, SAMD12, SAMD9, SARDH, SBK2, SBSN, SCARA3, SCARA5, SCGB2A1, SCGB3A2, SCML4, SCN2A, SCN2B, SCN3A, SCN4B, SCN7A, SDK2, SDSL, SELENBP1, SELENOP, SEMA3A, SEMA3C, SEMA4A, SEMA6D, SERPINA1, SERPINB12, SERPINB9, SERPINF1, SERPING1, SERPINI1, SERTAD4, SETBP1, SEZ6L, SGCG, SGCZ, SGK1, SH2D1A, SH2D3C, SH3GL2, SH3GL3, SH3RF2, SHISA8, SHROOM3, SIDT1, SIGLEC10, SIM2, SIX2, SLC10A2, SLC12A1, SLC13A3, SLC13A5, SLC16A12, SLC16A14, SLC16A2, SLC16A3, SLC18A3, SLC19A3, SLC1A6, SLC22A31, SLC24A4, SLC25A48, SLC2A3, SLC2A5, SLC34A3, SLC35F3, SLC44A3, SLC44A5, SLC4A4, SLC4A8, SLC5A12, SLC7A10, SLC7A14, SLC7A8, SLC8A1, SLC8A2, SLC8A3, SLC9A6, SLCO1A2, SLCO1B3, SLCO2A1, SLCO4C1, SLIT3, SLITRK1, SLITRK3, SLITRK4, SMIM43, SNAI2, SNAP25, SNCAIP, SNCG, SNX19, SNX31, SOHLH1, SORCS2, SOSTDC1, SOX3, SOX6, SP100, SP140L, SP8, SPARC, SPARCL1, SPATA12, SPATA18, SPATA4, SPATA6L, SPHK1, SPINK1, SPINK5, SPOCK2, SPOCK3, SPP1, SPRY3, SPTB, SPTLC3, SSC5D, SSX1, ST6GALNAC3, ST8SIA4, ST8SIA6, STAC, STARD13, STK31, STRA6, STS, STX11, STXBP2, SVEP1, SYK, SYP, SYT1, SYT2, SYT3, SYT6, SYT9, TAF7L, TAFA2, TAFA5, TAL1, TAPBPL, TBX10, TBX18, TCEAL2, TCEAL5, TCEAL8, TCEAL9, TCF24, TCHH, TCP11, TDO2, TDRD15, TEK, TENM1, TEX101, TEX13B, TEX19, TFAP2D, TFPI2, TGFA, THBD, THBS2, THRB, THY1, TIAM1, TLE1, TLR1, TLX3, TMC2, TMEM132E, TMEM139, TMEM25, TMEM255A, TMEM31, TMEM61, TMEM8B, TMEM92, TMT1A, TMTC1, TNC, TNFRSF18, TNFRSF9, TNFSF10, TNNI3, TNNT1, TOX, TP63, TPRG1, TRABD2B, TRANK1, TRAT1, TRDN, TRHDE, TRIM17, TRIM29, TRIM54, TRMT9B, TRO, TRPC3, TRPC4, TRPM6, TSPAN5, TTLL2, TTN, TUBB8, TULP2, TUNAR, TWIST2, TXNIP, UGT1A6, ULK2, UNC13A, UNC13C, UNC5C, UNC79, UNC80, UNCX, USH1C, VAMP5, VAMP8, VCAM1, VCAN, VEPH1, VIM, VIT, VRTN, VSNL1, VSTM2L, VWA1, VWC2, WDR72, WIF1, WNT16, WNT7B, WWC3, XKR4, ZIC3, ZIK1, ZMAT1, ZMAT4, ZNF141, ZNF208, ZNF214, ZNF253, ZNF257, ZNF264, ZNF365, ZNF404, ZNF418, ZNF423, ZNF43, ZNF469, ZNF471, ZNF486, ZNF541, ZNF544, ZNF568, ZNF578, ZNF585B, ZNF606, ZNF610, ZNF667, ZNF676, ZNF729, ZNF737, ZNF793, ZNF804A, ZNF878, ZNF90, ZSCAN18, ZXDB, ZYG11A
Column: biolopen-12-059778-TableS9.xlsx-Table_S9-Table_S9_DEGs_from_Combined_Experiment_using_STAR_pipeline
Caption: Click here for additional data file

Paper: PMC10695175 (part 1 of 2)
